Paper: PMC12373012
Source: Rummagene, which extracts columns of genes from supplementary tables. Genes are given as human symbols even where the study used another organism, and not in the table's order.

Column: 41588_2025_2300_MOESM3_ESM.xlsx-Supplementary_Table_2-Unnamed_1
Genes (2325): HSPA12A, N4BP1, PPP2R3A, SNCAIP, SDC2, DCTN4, SAV1, SEMA5A, FASN, TET2, CEPT1, ITM2A, EHD4, MAP2K6, XPO7, SUCLA2, TRIM56, COXFA4L2, ANAPC5, THBS2, PAQR3, NFIX, STAT1, CPLANE1, RBP4, GLS, CYFIP2, PDE4D, COL16A1, PPP1R9A, PTGER3, GPC6, MBNL2, YWHAG, KHDRBS2, ATP1A2, CLIP1, ACBD6, MORC3, TRIM66, ERP44, NOVA1, ARID3A, CD164, SHISA6, PACS2, NCOA1, WIPF2, KATNAL1, DPYSL3, ABCC4, NSD3, NECTIN2, ESR1, KCNT2, SRSF11, SETD3, CCDC93, ADARB1, ANXA2, SLC66A2, MAP4, BANP, PBX4, TMEM164, FGD3, ELMOD3, TENT4B, EPSTI1, LVRN, DMXL1, ADAMTSL4, ACAP2, PRELP, ARAP1, PAWR, GALNT11, ACER2, USP53, TUBB6, GTF2F2, TMEM132C, ARID1A, MAST2, GNAI3, NFASC, OTULINL, FBLN5, ME3, FGD2, JHY, AAMDC, TRIOBP, LPGAT1, SLC36A1, PPM1H, ADAMTS6, ST3GAL6, JADE1, SEL1L, CAP1, TFEC, SLC25A18, HINT1, SLC35D4, VPS35, SLC2A3, TRAK1, STK38L, KIAA1328, DGKI, BCAT1, GABARAPL1, ATP13A3, PSIP1, SEMA3C, FAM199X, MEOX1, AGBL4, TRAF3IP3, CD6, AGL, RANBP17, MARCO, DYNC2H1, RNF13, RTN1, AIF1L, MAP3K2, SLC6A6, ABL2, CAT, ABCC6, TRPS1, SPON1, USP12, DCAF10, TRIM24, NAA50, WDR44, ANKFY1, WARS1, PRPF18, G0S2, STRADB, ESYT2, PPP1R13B, KCNB1, THBS4, CLEC1A, GPR180, RAD54L2, CR1, PDHX, SMG1, CCSER2, PLIN2, UBA6, SH3BGRL2, ID4, SYTL4, SPIRE1, APH1B, ZFAND6, DAAM1, APBA1, DDX6, GAB2, NBDY, ATP6V0A1, CBFB, HGSNAT, HES4, GAS1, LINC02798, SORL1, RFTN1, HADH, YPEL5, AKR1C2, PEPD, TBC1D22A, SLC38A1, AACS, GJC1, ZBTB7C, ZNF717, CRISPLD2, PBX1, ZNF644, SLC19A2, MPEG1, HOOK2, TANC2, SLC36A4, FGF1, SDK1, SPAG9, CELF2, AP3B1, USP33, SIPA1L3, SPG11, SHE, PDGFC, PGM5, SLC8B1, SETD7, EPHA3, SRPX2, TBC1D15, CYB5A, TNK2, PLXNA4, TASOR2, ZBTB35, CALCOCO1, TPCN1, TAGLN, GPHN, SPTLC3, CAMTA1, HNMT, XG, ARCN1, UBE2G1, IFI27, HSDL2, MAP3K3, GOLGA8A, GFPT2, BTF3, TACC2, WDR41, SRSF3, ZNF706, VGLL4, MTERF1, SMG6, NAP1L4, C1QB, ZNF831, ANKRD27, S100A13, NIPAL2, NDFIP2, CEBPB, SEC11A, MBOAT1, TNIP1, RHOT1, ADAM17, SRSF7, FBXO11, GNA12, CCDC50, DERA, PRKAR2B, FKBP9, AGBL3, HOOK3, ABCG1, EPM2A, CD163, PHKA2, IFT140, GPAT3, LRP4, FCER1G, GPBP1L1, STAT5A, PRRC2B, AOPEP, MXD4, BLVRB, ITGA4, ADD3, CIITA, BRWD3, AMOTL2, TBX15, ACACB, SLC25A33, FSTL3, SEMA3G, S1PR1, F10, ITSN2, TOP2B, CREB1, COL25A1, TLE1, PLCB4, ITGA6, TNRC18, GNG12, RIMKLB, ELOVL6, RAF1, ATG13, PXDC1, KAT2B, POLA1, PLIN5, LAMC1, WDFY4, DEPP1, CMSS1, CYGB, UAP1, C1R, CHN1, FTO, ADGRD1, ANKRD36C, CDC37, SLC12A6, ANXA5, MOB3B, VIPR1, YIPF4, SLC18B1, USP9X, SULF1, SUPT6H, OSTF1, ARFIP1, UBTD2, CUEDC1, YEATS2, PCOLCE2, RBL2, TMEM204, SGMS1, KLHL23, PLEKHM3, ADAM9, RPAP2, MATN2, CCDC178, PPP2R2B, MELTF, RCL1, PRKCQ, EXOC4, CCDC146, C6orf62, ATG14, WWP2, EFR3A, S100A11, POLK, MFAP4, CD163L1, TAMALIN, RO60, UBQLN1, ELOVL5, BLTP3B, FAM91A1, TBC1D4, CD247, KCTD20, BCAM, FAM13A, NNT, ATP8A1, RDX, VPS8, ATP5MC2, SLF2, MIER1, SPPL3, TRIM38, TCF25, RAPGEF4, ALK, LPCAT2, ACYP2, LURAP1L, TRAPPC8, ABI3BP, TTLL7, MAST4, SRSF2, COL1A1, BMAL1, ULK4, CAP2, MAGI2, ZDHHC11B, HYAL2, ACSS3, PCOLCE, CDH6, HCK, PWWP3A, XPO1, FN1, NKG7, ATP6V1D, TTYH3, EFEMP1, RNF152, UBASH3B, GPD1, PDE4A, ADGRG1, HYCC2, CLEC14A, SRGAP2, SAA1, LAMB2, PRPF40A, RUNX3, SIGLEC6, KIAA0825, TNFAIP8, MARCHF8, PIK3R1, NOTCH3, ACAP1, VPS41, SLC35F5, PPP1R12B, RAB10, PDK3, ZNF292, ETFA, SLC38A6, SEC23A, SGCD, SPIN1, MBD2, DIPK2B, SRSF4, ARHGAP22, CASP8, STX2, SOS1, LUZP1, ATP6V1A, FAM117B, PLA2G6, MDM4, SIDT1, NRCAM, TUT7, RYR3, TRARG1, ICAM2, YWHAZ, ADCY3, GPR155, LRIG3, USP8, DCLK1, CYFIP1, USP7, AK2, ROR1, PROCR, ZFC3H1, APOL6, FERMT2, PSEN1, RAB1A, ANKLE2, ANO2, VEGFA, FRS2, WDR36, EDNRB, LDLRAD3, ITGB5, TTC39C, MAN1A2, IL16, SCAF4, TNFSF10, ATP10A, ADAMTS5, NR2F2, SULF2, MTIF3, KIAA1549, MTM1, DDR2, VPS50, RORA, TNS1, OGA, ARMC2, MARF1, CORO1C, LATS1, ZBTB1, NCF4, GRN, DLD, MAMDC2, NCOA7, MARCHF1, ARL8B, PIAS2, SETX, KLF15, CCNI, LRRN3, DOCK7, UST, ARID5B, RALGAPA2, COL5A3, MAMLD1, SCARB2, SERPINB1, CLMP, STAB1, RNASEH2B, ZSWIM6, ADH1B, FKBP15, POSTN, SLC35G2, ST3GAL1, MICAL2, CHD6, AFAP1L1, FGGY, TSPAN15, CCL5, RASSF1, MMP2, GTF2I, TARBP1, RHOQ, UBE2K, ARHGEF15, TATDN1, PGM1, ITIH5, ZNF407, MLLT10, SORT1, FBXW11, SPIDR, RASIP1, EYA2, SLC7A2, NET1, PLEKHG5, TENM4, SRGAP2C, TTBK2, FRMD6, LTBP2, TENT2, ORMDL1, CD84, PPP2R1B, TSPAN3, CNTRL, COL3A1, PTPRE, TMEM120B, FDPS, CTSL, AFTPH, PRR16, ACKR3, EML1, MAP4K3, RCN3, KIF16B, AFDN, HDLBP, BRD7, RCOR1, HACD2, OTUD7B, CIDEA, RANBP2, DGLUCY, ST3GAL5, KCNB2, PC, SMG7, TTC38, RBM33, NIPSNAP3B, MTMR14, TNFRSF1A, RUFY1, PMEPA1, HECTD2, FAT1, SOX18, RNLS, CTNNA3, PLCG1, TMCC1, TUBGCP3, TTC19, TTC17, CTDSPL, FNDC1, DNM2, ERO1B, MSR1, NDRG2, PLTP, LGALS12, ANXA3, CRYL1, GPT2, SRSF10, PIEZO1, RRAS2, GASK1B, SMARCA2, IDH1, RAB2A, USP24, LARP4, S100A6, CA4, CCN2, PRKD3, FGFR1, TMEM131, SCML1, RAD23B, URI1, ZNF516, TTL, BET1, TNRC6A, TUSC3, YAF2, NHS, NOX4, MAN1A1, SNX1, ADAMTS18, STAU2, RALA, CSF3R, GPR183, ME1, CARS1, SERTAD2, CMTM6, SLC25A36, SERPINB6, CABLES1, AGO4, ROCK2, IRS2, LCORL, PDE1A, GPX4, HLA-DMB, TEAD1, DECR1, CREBRF, BCL2L13, FAM135A, KCNIP2, MYL9, MAPRE2, VSIR, LPAR1, SRRM2, DHDDS, DOP1B, BAZ2A, PALM, MAPK8IP3, DNAH6, DGAT2, KPNA5, MIPOL1, GALNT17, IL1R1, AGPAT3, HS2ST1, SPG7, NT5C2, SLC25A12, LPIN1, RRBP1, UBE2E1, SYK, ITGA11, SLC2A9, CCNL2, CTTN, GPC3, PLEKHO1, ADRA1A, TCF12, LMBRD1, UPP2, EIF4A2, KCNAB1, BIN2, CHST3, XKR6, ATP9B, BTN3A1, CHCHD3, TBCK, SCAF8, ZFHX4, CDADC1, EPB41L5, TRIM13, NF1, CCDC125, ARNT, ACSL1, TFRC, ADAM33, PDCD6IP, PPM1L, SPOP, HUNK, USP40, CUTC, SND1, TET1, VAPA, SLC25A25, IKZF3, MRTFA, TGFBI, IHO1, PIR, LGI4, FAM120A, ANKRD26, CTSK, CSGALNACT2, NEDD4L, NUBPL, ILRUN, GLRX, CTSC, SPOCK1, RCBTB2, NFIC, LAMA2, TTC27, TMEM44, PODN, TSPAN13, GNLY, ANGPTL2, MACROD2, SH3BGRL3, PPIP5K2, PPA2, ZNF704, CCN5, APOE, PPIL4, PYGL, GNG11, RHOBTB3, WWP1, SH2D3C, WDR37, MRAS, ACTA2, ZNF385B, OSR2, PDZRN3, SLC25A24, RETREG1, F13A1, LAMA4, COL4A1, MARCHF6, MEST, C1QC, CUX1, ETNK1, PAMR1, CUL3, ZNF608, AHCTF1, SLC35F1, CDO1, INSYN2B, NPY1R, NCEH1, AVL9, COL8A1, YTHDC2, CEP128, MME, FAR1, CTSS, STXBP5, ARFGEF2, GIMAP7, LIMA1, TTC39B, CSF1R, AKAP1, GLUL, CTIF, ATP6V0D1, NUDT4, SREBF1, SNTB1, VIT, FKBP5, DAPK2, ZNF708, LNPEP, IL1RAPL1, PISD, NSUN6, RNF144B, FOXO3, SLC38A9, ABCA8, CDON, C1S, CNTN4, ELAPOR2, HTRA1, PLVAP, NEGR1, DICER1, LRP6, ROBO2, ZNF609, H2AJ, WAPL, MYRIP, PTPRS, CSNK1A1, COP1, MARK2, FBXW8, COL1A2, SELENOS, HP1BP3, ARHGEF6, PNPLA7, SAFB, C5AR1, R3HDM2, SERPINF1, THRB, HK2, ECHDC1, USP32, WASHC2C, ZC2HC1C, GPATCH2, SH3GLB1, HLCS, CD300LG, SMAD1, ZNF160, EEA1, CREG1, OGT, TIE1, NDUFS4, SNX13, ATXN7L1, ANK2, ITGA7, KANSL1L, NRG2, SRPX, MYCBP2, MAFB, PHLDB2, RASD1, TRIP10, SMIM12, ADPGK, NR5A2, FGF2, ZNRF2, ST8SIA1, ACADM, WASHC2A, DCUN1D4, ERI2, DENND1A, ZNRF1, PPP1R14A, PTPRB, GRK3, IGFBP2, ALPK3, RAB27B, GCLM, CNOT1, TNKS2, AP2A2, SMAD3, ITGBL1, TMEM59, P2RX1, ID1, CDC37L1, NHERF2, EBF1, SLC25A13, CIDEC, FOLR2, DDX21, UBE2R2, EFCAB14, MID1, APIP, MAP3K13, DAB2IP, PPFIBP2, PRIM2, KDM2A, ENOX1, PNISR, LIMS2, SACM1L, CHSY3, NR4A1, SLC43A2, ARFGEF1, PHF14, NKAIN2, RPTOR, HDGFL3, GALNT2, LIMCH1, SEC24D, ANO6, GSK3B, RCOR3, TPO, ABCC5, KATNAL2, PTPN18, EID1, SLC37A3, SHTN1, SLC18A2, TCAIM, NRIP1, ATXN3, ANGPTL1, ITGA5, BMPR2, NPC2, PNPLA8, CLSTN2, C1orf52, PDE11A, PTPRF, ARHGAP21, SEPTIN11, PAK1, MGP, PLOD2, SBF2, COX4I2, RBPJ, CEP192, KIT, NR2C2, COL5A1, MYO5C, CPED1, EIF2AK2, CSDE1, NPLOC4, MOB1A, SNED1, TXK, AP1B1, LTBP4, IRAG1, FGF13, PTPN3, CAV2, ABHD12, ENOSF1, CAB39L, GLYAT, BHMT2, SHPRH, ZC3H6, RAB20, EPS15, MOB1B, CD58, TBK1, ADNP2, AP3S1, GSAP, RPS6KC1, DDX60L, CYP20A1, RASSF4, ARGLU1, FILIP1L, EPC2, BCL11B, STAT6, CFDP1, FMNL2, ASPH, DNMT3A, ATL3, GBE1, PDGFB, SLC22A3, ANKRD30A, PER3, ADCY5, SERINC3, CDH20, RETSAT, CRADD, PTPRQ, CSAD, ISLR, MAP2K1, HSPB7, PCK1, HIF1A, MAP3K8, NPAS3, TGOLN2, SLC16A7, MYLIP, TOP1, AGPAT2, VTI1A, STX12, APPBP2, CFD, CCDC88C, TXNRD1, PI16, BTAF1, C2CD5, SH3PXD2B, GATA2, GREB1L, KDM3B, TTC3, SPON2, NHLRC3, ADGRA3, CCNYL1, DENND4C, HNRNPDL, CRY2, WDR19, PDE2A, RGL1, TLK1, TCF7L2, LCLAT1, SUN2, WLS, BIN3, GFPT1, EIF4EBP2, RASA1, SLC12A2, AMD1, PHLPP1, PAM, FLNB, ZNF846, ENPP3, WDR7, SYNJ1, STEAP4, CFAP69, MICU1, MICAL3, CYBRD1, UBE2D3, CDH5, SEPTIN6, IGFBP6, USP45, CTNNBL1, WDR49, KREMEN1, CALU, NTN4, TOGARAM1, TFCP2, ZFAND5, CDS2, BANK1, CPA3, GRK2, GDI2, CDK19, HMGN3, TAF3, TRHDE, BICRAL, KIF13A, LCOR, SNX10, SLC23A2, CAMK4, FAM13B, RASGRP1, CD86, EGR1, REEP3, ATP6V0A2, SOX4, FHOD3, GHR, MTMR10, LINGO2, PCDH9, PAK3, EDNRA, ZC2HC1A, COLGALT1, AXL, CSRP1, GFRA2, ZNF366, TERF2IP, RCAN2, HIF3A, PGK1, IGSF21, COBL, FRMD4A, FOCAD, DDX5, SPART, TANGO2, MB21D2, TYROBP, CRY1, RASA3, ATAD2B, WSB1, ZFYVE9, NOP58, ATRN, MNAT1, JCAD, MTMR12, TPSB2, CDR2, SOX17, ZNF248, DPP4, AFF4, APLP2, ALDH4A1, UBB, SPSB4, ATR, KIF26B, CTSB, PTGR1, SDCCAG8, DMXL2, PFKFB1, ADAMTSL1, PRKN, AZI2, LRP1, LEO1, WBP1L, MEF2D, CYYR1, AHCYL1, STX7, EIF2AK4, PLAAT3, XRCC4, ZNF652, ARHGAP24, HECTD4, AMPH, ACACA, SRGAP2B, NBN, SAMD4A, ABCD2, GRB2, EIF3K, NUP214, EPC1, PGM3, ZHX2, EHBP1, SMS, PPP2R2A, SEMA3A, GPATCH11, NOSTRIN, MKLN1, L3MBTL4, GJA4, ACSS2, HEBP2, MARCHF7, RTN3, STK3, AKR1C3, TIAL1, TSPAN4, MED13L, PSTPIP2, UBE2E3, ADAMTS2, IP6K1, DNAJC13, PKD2, BGN, BBS9, AKAP10, EOGT, CPVL, KIDINS220, LEP, ZNF280D, CNN3, PPL, ITGAV, PHKB, STOX2, OSBPL9, UBR3, APC, STK17A, DBN1, FGF14, TM6SF1, PYHIN1, STAM2, MKRN2OS, EVI5, UACA, NCF2, SH3TC1, ANPEP, PKD1L2, RIC1, RALGPS2, TMEFF2, PRMT7, DENND5B, ADH5, PITPNA, MEDAG, RAPGEF3, CFAP70, LONRF1, CYB5R4, GTF2E2, SMURF1, MTMR2, SLC25A27, ZMAT1, SIAH2, VSIG10, RPGR, CENPP, LDAH, GABPB1, KIAA1958, RAB27A, SPSB1, GAB1, LGMN, DPY19L2, MYO9A, SUFU, KLB, TULP3, UNC93B1, OPTN, CCN1, AEBP1, SUCLG1, XYLT1, NDEL1, AGAP3, CDC42SE1, DMD, MTMR3, CD2, DLST, MRC1, PER2, PNN, CLTC, GALC, PEAK1, C14orf180, PABPC4, PLPP3, STX3, TPR, ARRDC3, GNS, VGLL3, CRBN, KYNU, SLC38A11, F8, RGS22, POU2F1, LSS, TOM1L1, ARF1, UPF3A, GDPD5, GAK, HSP90B1, GALNT18, KLHDC1, TIMP2, ALDH2, INTU, EMC3, TNS3, MYBL1, PTGS1, COL6A3, DCBLD2, HAS2, PLEKHA5, BPTF, SOX6, ARHGAP12, OPHN1, YWHAE, IL32, SUPT3H, CD46, ADAMTS15, AIFM2, PIAS1, EDARADD, SGCG, LGR4, BCL6, CACUL1, UBE2B, POLR2B, USP54, TAFA2, MPZL1, PSMD8, TMC8, SPOCK2, ATP5F1E, MAP7D3, XAF1, TTC7B, LYVE1, HS6ST1, SLC19A3, TXLNG, CTNNBIP1, CRK, PSMA1, PDE1C, DDX24, ENPP1, SLC9A8, AASS, SLC25A16, EFHC1, CEP57L1, EMP1, DSCAML1, PPA1, TET3, PCSK6, SIK2, KCMF1, VAV2, SNX8, TPRG1, ILK, ARID4A, ATP9A, PPP3CB, STARD13, TCF20, PPP1R2, PHF20L1, SMTN, USP47, ZNF638, IL6R, ABL1, WASHC4, GAPVD1, CXCL12, DHX9, TRMT11, ZNF680, AVPR1A, AR, IFI44L, SNX6, ARHGEF10L, ATOSA, STK24, BPHL, VSIG4, PDGFRL, OXCT1, ENTPD1, NUMB, CD109, NR4A3, KAZN, RAB31, NEDD4, DYNC2LI1, MERTK, FAM162B, ITGB1BP1, SLC26A2, GSTP1, ECHDC2, DYNLT1, ABHD2, MDFIC, LILRB5, SCAF11, PLEC, AQP7B, CCDC149, SCAMP1, EPB41L3, ATP2B4, EDIL3, SLC14A2, DENND4B, ODF2L, SLC10A7, COX5B, SCAMP2, SGIP1, TMEM64, NABP1, KCNAB2, ALCAM, IGF1, YES1, GUCY1A1, NT5DC1, MOB3A, RYBP, CDHR3, DST, CCDC102B, TM9SF2, BTBD1, SESTD1, CHRDL1, GALNT13, ANK3, COL13A1, ITPR2, NPEPPS, GPAM, TMCO4, NAALADL2, CCDC107, NPL, AQP7, SLFN12L, NFKBIZ, ATP2C1, DCN, APOD, ACVR2A, DCBLD1, CEP350, ARID2, USP34, DGAT1, ARL14EP, GULP1, USF3, CREBBP, RSF1, RYR1, ZMIZ1, CTNNB1, ECHDC3, NBAS, NCKAP5, OPRM1, GPR107, TASP1, NDUFAF6, ACIN1, MTMR6, SMC5, ANO10, EXTL3, TPSAB1, RHBDF2, RLF, HADHB, PIK3R6, PDK4, CNR1, ARSB, INTS6L, MYO5A, CARD11, TMEM184B, MLXIPL, H3-3A, TENM3, PXDNL, CD226, YWHAQ, ZNF83, ARAP3, PODXL, RGS13, FLRT2, CHIC2, ERBB4, ADCY7, ABCA10, TSGA10, PI4KA, KPNA4, MORF4L1, NUFIP2, EBF3, CCNT2, FSTL1, CYP4B1, EYS, NFATC1, PPP4R3A, FAM89A, CFLAR, FTL, ZDHHC21, RAB7A, UBE3A, SPAG16, NOD1, ANO1, FHL5, SEMA6A, POU2F2, MSH3, CYREN, ATG10, SEC31A, CDKL1, GPD1L, ZNF618, ARHGEF26, SCARA5, CASK, SLC8A3, DCP2, CD151, APMAP, MACROH2A1, MDM2, CELF1, THEMIS, DPEP2, FAM219B, SUN1, CEP170, CFAP298-TCP10L, VKORC1L1, ZFAND3, PDGFD, CTSZ, CLU, DAB1, NFIA, BASP1, GPR137B, TNXB, ELN, TUT4, TPP2, TRPC6, EIF5B, SMOC2, ANKH, CCDC6, DUSP1, WWC3, KLHL24, CACNA2D1, EPHA4, WASF3, RNASE1, RBM47, MREG, LRRIQ3, RASSF8, RAB28, FCHO2, MAOA, UBL3, NCOA4, RAMP2, USP6NL, ABCA5, C1orf198, FREM1, MICU2, NQO2, SUMF1, SPI1, TULP4, PTPN22, CCDC80, RILPL2, VWA5A, ADCY9, SPDYE3, EP300, MS4A2, MCCC2, AKT2, SPRY2, BTK, SKAP2, PDE8A, ATG7, TPPP3, LRCH3, CCDC92, PSMD1, CAPN7, ANKRD29, PPM1D, TBC1D5, ZNF33A, RASSF2, RUBCN, STK32B, PAIP2, ADK, HDC, COMMD10, SYNE3, RBM28, PARP15, HAVCR2, PIKFYVE, LASP1, FARP2, CDKN1C, TM4SF1, LOXL2, FBXO33, GCLC, TIPARP, PRSS23, LYPLAL1, PDE3B, CNTN3, NAP1L1, FUT8, PLIN4, MACROH2A2, SHROOM4, SP3, MFAP5, MMD, CARMIL1, PPDPF, ATP2A2, ANKRD12, SOAT1, ABHD5, ALG13, TBC1D19, BNIP3L, WIPI2, RNF216, BCKDHB, S100A10, SP110, DNHD1, GLIPR2, ETFDH, MICU3, TFDP2, SUGCT, GYG2, IP6K2, HNRNPD, SYNPO2, TNN, ZNF710, PER1, LIN7A, SAMD4B, PTPN14, TMEM181, B3GALT1, VPS26A, IL7R, SOX13, MAGI3, C19orf12, DAB2, ACADL, RABEP1, FAM114A1, SMIM3, GPATCH2L, PLIN1, ITFG1, NSF, BMP6, YY1AP1, CD93, CORO1A, RHOC, CRYBG1, ADCY6, JAM2, MYH11, ATP6V1H, PPARA, RECK, ABHD18, SHANK2, BICC1, MGST2, MKNK1, PRDX6, PECR, APOL3, JUND, LSP1, HSP90AA1, GGTA1, COLEC12, HPGD, ELF2, CXCR4, SLC49A4, CRYAB, KIF1B, DPP8, GIMAP8, PIGX, GLCCI1, FOXN2, AKAP7, ACOX1, KCTD3, IER2, LEPROTL1, PGCKA1, SLC7A6OS, KLHL29, METTL15, CYTH4, WTAP, YTHDF3, RNH1, UGP2, ANGPTL4, EML4, FLT1, PNPLA2, ROBO4, LPL, KANK3, FBLN1, P2RY14, ARHGEF18, CIRBP, MAP3K14, GABRE, RAB44, ADAMTS1, RC3H2, PDIA3, HNRNPU, SLC9A9, RGL3, EIF2B3, R3HCC1L, MTHFD1, TESPA1, XRCC5, IST1, MEIS1, PAPOLA, CILP, PDE4DIP, AP1S2, ADIPOQ, HEATR5B, CPEB3, ZFYVE28, NTRK2, ENPEP, LRRC8B, LDLRAD4, LENG8, TRIM44, SERINC5, TM9SF3, AOC3, DDI2, PLEKHA7, REV3L, PACS1, ARRB2, ABCA9, ACSM5, CORO2B, NID2, ACVR1B, IRF8, SH3BP2, WDR45B, CHL1, HIBCH, MXRA8, SH3BP5, PEX14, AFAP1, VCAN, ADGRG2, FNDC3B, EGFL7, SMARCA1, BATF, ECPAS, CSNK1G3, TMEM65, C17orf58, RAB6A, PDXK, RELCH, BOC, TRIM33, ASXL2, SCFD2, RGS6, ASAP2, CLTA, WDR26, ARHGEF11, ZRANB3, SLC16A3, SLFN5, AZIN1, BOD1L1, ANKS1B, PLEKHB2, PLA2G2A, THEMIS2, PARD3, GRIP1, GPRC5A, BRD4, POR, FHL1, PRICKLE2, CD320, LACTB, IGF2BP2, COL14A1, TLR2, SSB, MEGF9, TANK, ITGB2, PTPN11, APCDD1, ERMP1, NEK1, SPAG17, FIG4, CCDC69, PHLDB1, CCNH, SNX30, COL12A1, ZFYVE16, CD4, PITPNM2, ARMH3, LATS2, EFNB2, PLAGL1, SRBD1, RNF111, CDH12, RARRES2, APPL1, UBR1, TYRO3, PCLO, PALS1, ELL, TMOD1, HMCN2, GALNT1, NUP160, MPP7, LARP1, ECM2, TENM1, GGNBP2, ERGIC1, SCP2, RREB1, DEPTOR, ANP32A, SPC25, DNAJC7, EPHX1, ARB2A, SVEP1, HDAC4, PTS, STRN, FAM76A, PCSK5, FAT4, SLTM, DSE, ITGAL, SNX7, DNAJC3, CDC14B, PCBP2, TSEN2, RNF135, PLEKHA1, KANK1, RNPC3, PRG4, SESN3, ADGRB3, ST7, SAT1, TBX2, NFE2L2, POLI, GOLM2, FZD4, SDCBP, SNCA, EPB41L4B, MIS18BP1, CPSF6, LMOD1, DIPK1A, KLHL5, UNC5C, CDC27, PAFAH1B2, B3GALNT2, GRID1, BHLHE40, POM121, HPGDS, LARP4B, FBXO31, TMEM165, SIL1, COPG2, ATOH8, GCNT1, WDR20, CREB3L2, CACNA1H, LNX1, NLGN1, SLC7A6, SLC40A1, PLEK, ADAM15, DLG1, STAT5B, AKAP19, SPEN, RBM17, DIDO1, ZCCHC2, SLC30A7, DUSP22, CHD7, NEK7, GRIK2, CACNA1C, NAGK, HERPUD1, MPPED2, PLGRKT, HEATR3, VPS13A, SIRT1, RHEX, IL6ST, MSL2, ACO1, THOC1, FBN1, PRKD2, CD14, STAU1, MORC4, G3BP2, CHP1, GRAMD1B, CAB39, CHFR, PRDM1, REEP5, NUAK1, OXR1, GLB1, NECTIN3, KANK4, SLIT2, NAV2, VRK2, PEBP1, MVB12B, PRELID2, ATF6, UBE2G2, FBLN2, FLOT1, DUSP16, THBS1, LMBR1, ALS2, ZMYM2, C8orf34, TOB2, CC2D2A, PPP2R5E, ITGAM, PHF3, CNST, SLIT3, SLC31A2, RB1, STX8, UGDH, PLCE1, PIP5K1B, TFG, SEC63, PRKAR2A, BLCAP, NBPF14, TIMP1, SLC24A3, CYRIA, DDIT4, TMEM117, SMURF2, RHOXF1, ZNF518A, ZNF827, CHD9, HNRNPUL1, ANKRD36, PLD3, TMEM263, OGFRL1, MS4A6A, MAP3K4, HIVEP3, CEP68, RSU1, AKAP12, ZFPM2, KDR, KMT2C, PPIG, MOCS1, SHOC1, TMEM144, TBC1D16, SLC4A4, P4HA1, PTPN1, B4GALT1, KIF21A, KCND2, PCNX4, RSRC1, TWIST1, PAPSS2, ARRB1, L2HGDH, MXRA7, TMED10, VWA8, CSGALNACT1, KCNE1, PDGFRA, TMEM135, PRKAA1, GNB4, NOTCH4, XPNPEP3, HIP1R, NEMF, PXDN, WDR70, FAM20A, DNAAF9, GPIHBP1, WDPCP, TBCD, ATG16L2, RFX7, ZZEF1, SF1, HSPBAP1, UGGT2, WNT2B, C9orf72, STAT3, ACSL4, EMSY, ATN1, WDR91, REPS2, FBXL20, CYTIP, LCK, TM7SF3, TPM2, RNF217, CAPS2, SCN9A, PPP2R3C, FGF7, PIK3AP1, TBC1D8, PNRC1, SAMD3, PLA2R1, CAPZB, PDZRN4, TEK, PTPRD, ACSL3, CD248, PPP4R1, ARHGAP5, NAIP, PPCDC, SESN1, GSDMB, DLGAP4, ID2, SGMS2, DDX3X, HSD17B4, ALPK1, GPSM2, TLN2, MFSD1, RRN3, MT1M, IMMP2L, PUM1, CMTM8, PTGIS, PLAC9, ZFX, SPAAR, HEXB, CAPZA2, MED12L, DRAM2, HYCC1, FGL2, MAPT, EPB41L2, ZNF117, EIF1AX, CDC42EP3, AHCYL2, USP10, SLC11A1, TPD52L1, MTF2, CREB5, DNM3, NMD3, ST8SIA4, ME2, ADGRE2, MPP1, SIAH1, SMIM14, MMRN2, ORC2, TGFB1I1, GDAP2, SOX5, SIGLEC1, VEGFB, FAR2, HNRNPC, USP4, SOCS3, WARS2, AKR1C1, SIRPB2, CDK15, TRIM14, SELENBP1, SERPING1, XRN2, PAK2, EEF2K, SUPT20H, GIT2, SPATA9, SOCS2, PCCA, SYN2, AIG1, UBE2E2, HNRNPR, ADAP2, KCNE4, MDH1, LIMS1, MAGT1, MCF2L, CCDC18, SHANK3, HTRA3, WTIP, IL13RA1, CSMD1, CASKIN2, MRC2, GNA13, SP140, DIP2B, C3, EVC2, BMERB1, LTBP3, AQP1, MGST1, ATXN10, ALDH1L1, DMGDH, POLR2A, ACO2, AP1S3, EXT1, C6, CCDC85B, ZNF148, ADGRL3, SELENOP, MCCC1, TRA2B, SUB1, SCML4, FOXO1, ZBTB16, ARHGEF17, TRAF3, RC3H1, NMNAT2, MLPH, NR3C2, C5AR2, OAF, PFKFB3, LUM, CMKLR1, FPR3, BAZ2B, MAPKAP1, DENND6A, DYSF, C2CD2, ACVR1C, EFCAB13, JUN, SNX2, CPD, DLG2

Column: 41588_2025_2300_MOESM3_ESM.xlsx-Supplementary_Table_9-Unnamed_1
Genes (121): RXRA, LIFR, FRZB, HMGA1, CEBPD, TRIB3, HIF1A, RXRG, STAT1, SPOCK1, AGPAT2, NCOR1, CTNNB1, GADD45B, EPAS1, GATA3, LPIN3, TGFB1, RBL2, LIF, RBL1, IL6, UCP1, CYP26B1, FOXC2, SCD, RB1, CEBPB, NCOA2, TDG, CFD, NCOA1, BMP2, MEF2A, ZMPSTE24, DVL1, NCOR2, UHRF1, TET1, DDIT3, BSCL2, MEF2D, DLK1, IRS2, SOCS3, NAMPT, GTF3A, STAT3, STAT2, E2F4, SP1, EGR2, MEF2C, MBNL1, TWIST1, BMP1, CELF1, PNPLA3, SERPINE1, SLC2A4, KLF7, LIPE, TET3, NRIP1, FAS, PPARGC1A, PRLR, LPIN2, FZD1, CNTFR, LPL, TET2, CISD1, IRS1, CEBPA, STAT6, EBF1, SREBF1, PLIN2, E2F1, CDKN1A, PPARG, KLF6, LMNA, WNT5B, STAT5A, IL6ST, MIF, WWTR1, NR1H3, KLF15, ASIP, LEP, PPARA, BMP4, RARA, SMAD3, PTGIS, ID3, RORA, ADIPOQ, CREB1, LPIN1, GDF10, KLF5, PPARD, NR3C1, AHR, STAT5B, GATA2, FOXO1, PCK1, GADD45A, PLIN1, IGF1, NR2F1, SOCS1, NDN, AGT, SFRP4, PCK2

Column: 41588_2025_2300_MOESM3_ESM.xlsx-Supplementary_Table_12-Unnamed_7; 41588_2025_2300_MOESM3_ESM.xlsx-Supplementary_Table_12-Unnamed_8
Genes (37): ITIH4, FAM13A, IDUA, DGKQ, CEP250, UQCC1, MAP1LC3A, ZKSCAN4, ADAM15, PDE4C, ALAS1, PGPEP1, PEPD, ZSCAN9, ZSCAN23, VEGFB, MYH7B, GLYCTK, ZSCAN26, CCDC92, PROCR, SMIM38, ZSCAN31, GNL3, ZBTB7B, GDF5, NEK4, CHST8, EBPL, MTRFR, ABCB9, ZNF391, CPNE1, GPCPD1, IQCN, SLC26A1, EDEM2
